Paper: PMC9338292 (part 4 of 7)
Gene lists read by software from the paper's tables and supplementary files (Rummagene). Names were converted to human gene symbols, whatever the organism studied; row order is not kept.

Column: 41467_2022_32098_MOESM13_ESM.xlsx-Fig5e-92_Direct_Rapid_Response_Targets; 41467_2022_32098_MOESM13_ESM.xlsx-Fig5f-Unnamed_0; 41467_2022_32098_MOESM13_ESM.xlsx-FigS8c-Unnamed_0; 41467_2022_32098_MOESM13_ESM.xlsx-FigS8f-Unnamed_0; 41467_2022_32098_MOESM9_ESM.xlsx-Direct_rapid-response-Supplementary_Data6_92_direct_rapid-response_SEC_targets
Caption: KL and were direct targets of both AFF1 and HEXIM1 (Fig. 5e, Supplementary Data **6**)  Supplementary Data 6
Genes (89): ABL2, ADAMTS1, ADM, ATF3, BBC3, BHLHE40, BTG1, BTG2, C11orf68, CDKN1A, CEBPB, CEBPD, CHAC1, CITED2, CLK1, CXCL2, CXCL3, DDIT3, DDIT4, DNAJB9, DUSP1, DUSP5, EDN1, EFNA1, EGR1, EPHA2, ERRFI1, ETS2, FOS, FOSB, FOSL1, FOSL2, GADD45A, GADD45B, H2BC21, HBEGF, HERPUD1, HES1, HS3ST1, IL1A, IL1B, INHBA, INSIG1, IRF6, JUN, JUNB, JUND, KCTD11, KLF6, LURAP1L, MAFF, MCL1, MNT, MXD1, NDRG1, NFKBIA, NFKBIZ, NOCT, NR1D1, NUAK2, OSER1, OTUD1, PELI1, PER1, PFKFB3, PHLDA1, PIM1, PIM3, PLK3, PMAIP1, PPP1R15A, PRDM1, PTGS2, RELT, RND3, RORA, SERPINB2, SESN2, SQSTM1, STC2, TNFAIP3, TRIB1, TSC22D3, UBC, VEGFA, ZBTB2, ZFP36, ZFP36L1, ZNF460

Column: 41467_2022_32098_MOESM13_ESM.xlsx-Fig5g-Unnamed_0; 41467_2022_32098_MOESM13_ESM.xlsx-Fig7a-Unnamed_0; 41467_2022_32098_MOESM13_ESM.xlsx-Fig7b-Unnamed_0; 41467_2022_32098_MOESM13_ESM.xlsx-Fig7b-Unnamed_17; 41467_2022_32098_MOESM13_ESM.xlsx-Fig7c-Unnamed_0; and 8 more
Genes (7): ATF3, DUSP1, GRHL3, OVOL1, PRDM1, RND3, ZNF750

Column: 41467_2022_32098_MOESM13_ESM.xlsx-Fig6e-Unnamed_0
Genes (5): DUSP1, GRHL3, OVOL1, PRDM1, ZNF750

Column: 41467_2022_32098_MOESM13_ESM.xlsx-Fig7f-TPA_1hr_DE
Genes (163): ADAMTS1, ATF3, BBC3, BCL3, BDKRB1, BHLHE40, BIK, BIRC3, BMP2, BTG1, BTG2, C1orf74, C3orf52, CCL20, CDK5R1, CFAP184, CITED2, CLCF1, CLDN1, CLDN4, CSF2, CSF3, CSRNP1, CXCL1, CXCL2, CXCL3, CXCL5, CXCL6, CXCL8, CYP24A1, DLX2, DUSP1, DUSP10, DUSP8, EDN1, EFNA1, EGR1, EGR2, EGR3, ELF3, ESM1, ETS2, FGF5, FOS, FOSB, FZD8, G0S2, GADD45A, GDF15, GDNF, GEM, GKAP1, GPRC5A, GRB7, GVQW3, HBEGF, HCAR2, HCAR3, HES1, HS3ST1, IER3, IER5L, IFRD1, IL12A, IL1A, IL1B, IL1RN, IL20, IL24, IL33R, IL36G, INHBA, IRF1, IRF6, ITPKC, JUN, JUNB, KBTBD7, KLF3, KLF4, KLF5, KLF6, KLF9, KRTAP2-3, LIF, MAFF, MAP3K8, MMP10, MYCN, NCOA7, NEDD9, NFKBIA, NFKBIZ, NOCT, NR1D1, NR4A1, NR4A2, NR4A3, NUAK2, OVOL1, PARD6B, PARS2, PDE4B, PIM1, PLAU, PLAUR, PMAIP1, PNRC1, POU3F1, PPP1R15A, PRDM1, PTGS2, RAP2B, RASGEF1B, RASSF9, RCAN1, RGS16, RGS2, RND3, S1PR5, SDC4, SEMA7A, SERPINB10, SERPINB2, SLC16A6, SNAI2, SOCS3, SOX4, SPRR2A, SPRR2D, SPRY2, STYK1, TACSTD2, TBX3, TFPI2, TGIF1, TICAM1, TM4SF1, TMCC3, TMEM106A, TMEM88, TNFAIP3, TNFAIP8, TRIB1, TRIM17, TRPV3, WDCP, ZC3H10, ZC3H12A, ZFP36, ZFP42, ZNF112, ZNF165, ZNF2, ZNF555, ZNF563, ZNF57, ZNF572, ZNF750, ZNF786, ZNF823, ZNF862, ZSCAN20

Column: 41467_2022_32098_MOESM13_ESM.xlsx-Fig7f-Overlap; 41467_2022_32098_MOESM13_ESM.xlsx-Fig7f-Unnamed_6
Genes (83): ADAMTS1, ATF3, BBC3, BHLHE40, BMP2, BTG1, BTG2, C3orf52, CCL20, CITED2, CLDN1, CLDN4, CSF2, CSRNP1, CXCL1, CXCL2, CXCL3, CXCL5, CXCL8, DUSP1, DUSP10, DUSP8, EDN1, EFNA1, EGR1, ELF3, ETS2, FOS, FOSB, GADD45A, HBEGF, HCAR2, HCAR3, HES1, HS3ST1, IL1A, IL1B, IL1RN, IL20, IL24, IL36G, INHBA, IRF1, IRF6, JUN, JUNB, KBTBD7, KLF6, KLF9, KRTAP2-3, MAFF, MAP3K8, NCOA7, NEDD9, NFKBIA, NFKBIZ, NOCT, NR1D1, NR4A1, NR4A2, NUAK2, OVOL1, PARD6B, PIM1, PLAUR, PMAIP1, PNRC1, PPP1R15A, PRDM1, PTGS2, RASGEF1B, RASSF9, RGS16, RND3, S1PR5, SERPINB2, SOCS3, TNFAIP3, TRIB1, ZC3H12A, ZFP36, ZNF165, ZNF750

Column: 41467_2022_32098_MOESM13_ESM.xlsx-FigS3l-KL24hr_Up; 41467_2022_32098_MOESM6_ESM.xlsx-24-hour_KL_Up-Supplementary_Data3_Genes_differentially_expressed_with_24-hour_KL_treatment
Caption: 945 downregulated genes (fold change ≥2, p < 0.05, two-tailed, Wald test, Supplementary Data **3**)  Supplementary Data 3
Genes (904): A2ML1, AAK1, AARS1, ABCA12, ABCA3, ABCA7, ABCD1, ABCG1, ABHD14B, ABHD4, ABI3BP, ABL2, ABLIM2, ABLIM3, ABTB1, ABTB2, ACCS, ACP7, ACTA2, ACYP2, ADAMTS13, ADAMTS14, ADAMTS7, ADAMTSL4, ADCY4, ADCY7, ADGRG1, ADHFE1, ADM2, AGO4, AHNAK2, AIFM2, AKR1C1, AKR1C2, AKTIP, ALDH1A3, ALDH1L2, ALOX12B, ALOX15B, ALOXE3, ALS2CL, AMN, AMN1, AMPD3, AOC2, AP5Z1, APH1B, APOBEC3B, ARC, ARFGEF3, ARHGAP27, ARHGAP31, ARHGEF2, ARHGEF37, ARL8B, ARSD, ASNS, ASS1, ATF3, ATOSA, ATOSB, ATP12A, ATP2B4, ATP2C2, ATP9A, ATXN1, AVPI1, B3GNT3, B4GALNT2, BAMBI, BBC3, BBS12, BCAS3, BCL2L1, BCL2L2, BCLAF3, BEX2, BEX4, BHLHE40, BHLHE41, BICDL2, BIRC3, BKGD, BLACAT1, BLTP3A, BLVRB, BMF, BMP2, BMP6, BNIP3L, BRI3, BTBD19, BTBD8, BTG1, BTG2, C10orf95, C15orf62, C1QTNF1, C1RL, C1orf116, C1orf210, C1orf54, C1orf74, C3, C6orf132, C7orf57, C9orf72, CACFD1, CALCOCO1, CAPS, CARD6, CARS1, CASP4, CASP9, CASZ1, CBLB, CBX4, CBX7, CCDC122, CCDC149, CCDC80, CCDC92, CCL20, CCL5, CCNA1, CCNG2, CCNP, CCPG1, CD55, CD68, CDKL2, CDKL5, CDKN1A, CDKN1C, CDKN2B, CDYL2, CEACAM1, CEACAM19, CEBPB, CEBPG, CELSR3, CERCAM, CFAP20DC, CFLAR, CGN, CHAC1, CHD2, CHMP4C, CHST2, CIART, CIMAP1B, CLCF1, CLCN7, CLDN1, CLDN15, CLDN4, CLDN7, CLHC1, CLIC4, CLIP2, CLIP4, CLMN, CMYA5, COBL, COL22A1, COL4A4, COL8A2, CORO2B, COX6B2, CPA6, CPAMD8, CPEB2, CPEB3, CPEB4, CRAT, CRB3, CRCT1, CREBRF, CRY2, CRYBG2, CSF2, CSTB, CTF1, CTH, CTSD, CTSO, CTSS, CWH43, CXCL16, CXCL2, CXCL3, CXCL5, CXCL8, CYB5D2, CYLD, CYP1A1, CYP1B1, CYP2S1, CYP4F11, CYP4V2, CYSTM1, DAB2, DACT2, DAPK1, DBNDD1, DBP, DCUN1D3, DDIT3, DDIT4, DENND2C, DHDH, DHRS3, DIXDC1, DMPK, DMTN, DNAJB2, DNAJB9, DNASE1, DNHD1, DOCK9, DOK4, DOP1B, DQX1, DSC2, DSCAM, DSG3, DUOXA1, DUSP10, DUSP8, DYNLT3, DYRK1B, DYSF, ECI1, ECM2, EDA2R, EEIG1, EFCAB13, EHF, EIF4E3, ELF3, ELOVL7, ENDOV, ENO2, ENTPD2, EPB41L4A, EPHB3, EPPK1, EPS8L1, ERBB3, EREG, ERICH2, ERN1, ESM1, ESRP1, ESYT3, EZH1, FA2H, FADS3, FAM110C, FAM131A, FAM161B, FAM180A, FAM50A, FBXL16, FBXL20, FBXO10, FBXO25, FBXO32, FBXW10B, FERMT1, FGF2, FHL1, FIBIN, FICD, FLCN, FLNB, FLNC, FMNL1, FN3K, FNBP1, FNDC4, FNIP1, FOLR3, FOXL2, FOXL2NB, FOXQ1, FRAS1, FTH1, FTL, FUT2, FUT3, FXYD3, FYN, G0S2, GAA, GAB2, GABARAPL1, GADD45A, GARS1, GCLC, GCNT2, GDF15, GFPT1, GGT1, GIPR, GJB4, GK, GLI4, GLIPR2, GLRX, GMIP, GOLT1A, GPAT3, GPR37, GPRC5A, GPRC5C, GPSM1, GPT2, GRB10, GREM1, GRHL1, GRHL3, GRIN3B, GSAP, GSE1, GSTM4, GSTO1, GTPBP2, GULP1, H1-0, H1-2, H2AC25, H2AC6, H2AC8, H2BC12, H2BC21, H2BC5, H2BC8, H4C8, HAP1, HBEGF, HBP1, HCAR3, HDAC11, HDAC5, HDAC9, HECW2, HEPHL1, HES2, HGSNAT, HHIPL1, HID1, HINT3, HIPK2, HIVEP1, HKDC1, HMGCL, HMOX1, HS1BP3, HSD17B14, HSD17B2, HSPA13, HSPBAP1, ICA1, ICAM1, IDUA, IFRD1, IGF2R, IGFBP3, IGFL1, IGSF22, IL13RA2, IL1A, IL1B, IL1R2, IL1RN, IL32, IL33R, IL36B, IL36G, IL36RN, INA, INAFM1, INAVA, INHBA, INPP5D, INSR, IQANK1, IRAK2, IRF5, IRF6, IRS2, ISG20, ITGA5, ITGB2, ITPKC, JARID2, JHY, JMY, JUP, KANSL1, KANSL1L, KCNAB2, KCNG1, KCNJ5, KCNK1, KCTD11, KCTD13, KDM6B, KDM7A, KHNYN, KIAA1614, KIF13B, KIF21B, KIF26B, KLF12, KLF3, KLF5, KLF9, KLHDC7B, KLHL24, KLHL28, KLK10, KLK11, KLK7, KPNA7, KRT13, KRT15, KRT19, KRT33B, KRT34, KRT6B, KRT80, KYNU, L1CAM, L3MBTL4, LACC1, LAMA1, LAMA3, LAMB2, LAMB3, LAMC2, LAMP3, LARP6, LBH, LBX2, LCN2, LCP1, LDAF1, LGI2, LHFPL2, LHX5, LLGL2, LMF1, LMO4, LMO7, LOC728392, LRAT, LRP1, LRP10, LRP11, LRRC49, LRRC56, LRRC75B, LRRC8B, LRRN1, LURAP1L, LY96, LYRM1, LYST, LZTS3, MAB21L4, MAF, MAFB, MAFF, MAGI2, MAOA, MAP1B, MAP1LC3A, MAP1LC3B, MAP1LC3B2, MAP2, MAP3K7CL, MAPK8IP2, MARCO, MARF1, MAST3, MAST4, MCTP1, MDM2, MEGF6, MEIS3, METRNL, METTL25B, MGAT4A, MIA2, MID2, MIF4GD, MINDY2, MKNK2, MME, MMP1, MMP10, MMP19, MMP25, MMP28, MMP9, MOAP1, MORN4, MPZL3, MR1, MRAS, MT1F, MT1G, MTHFR, MTMR3, MTSS1, MUC1, MUC20, MXD1, MXD4, MXI1, MYCL, MYO15B, MYO5B, MYO5C, NATD1, NCF2, NCOA1, NCOA7, NDRG1, NDRG4, NECTIN4, NEDD9, NEURL1, NFATC2, NFE2L1, NFKB2, NFKBIZ, NIBAN1, NIPA1, NLRP1, NLRP10, NOD2, NOL4L, NOTCH3, NPAS1, NPAS2, NPC1, NPDC1, NPR2, NR1D1, NR1D2, NR4A1, NRBF2, NRCAM, NRIP3, NRP1, NSUN7, NTN4, NUPR1, OCLN, OPLAH, OPTN, ORAI3, OSBP2, OSCAR, OSGIN1, OSMR, OSTM1, OVOL1, P2RX4, P4HA2, P4HTM, PADI2, PAMR1, PANX2, PAOX, PAPPA2, PARD3B, PAX8, PBLD, PBX4, PBXIP1, PCDH1, PCDHAC2, PCDHGA12, PCDHGB7, PCK2, PCLO, PCMTD1, PCNX2, PDCD4, PDE2A, PELI2, PER2, PER3, PFKFB2, PGPEP1, PHF24, PHLDA1, PHLDA3, PHYKPL, PIK3AP1, PIK3IP1, PITPNM3, PKD1, PKIB, PKN1, PLA2G4C, PLA2G4F, PLAAT3, PLAUR, PLCD1, PLCG2, PLCXD2, PLEKHA7, PLEKHF1, PLEKHG1, PLEKHM1, PLEKHN1, PLPP1, PLXNA3, PNLIPRP3, PNPLA8, PNRC1, PODXL, POLD4, POU2F2, PPARA, PPL, PPP1R15A, PPP1R3B, PPP2R2C, PPP2R5B, PPP4R4, PRDM1, PRKAB2, PRR15, PRSS22, PRSS8, PRX, PSAT1, PTGS2, PTK6, PTP4A3, PTPRH, PTPRM, PTPRR, QPCT, RAB11FIP4, RAB3IL1, RAB6A, RAB6D, RAB9A, RAET1G, RAET1L, RALGPS1, RAP1GAP, RASGEF1B, RASSF5, RASSF6, RBCK1, RELB, RESF1, RGS3, RHBDL1, RHBDL2, RHCG, RHOF, RHPN2, RIOK3, RIT1, RNASE7, RND1, RND3, RNF103, RNF112, RNF208, RNF223, RNF227, RNPEPL1, ROBO4, RPS6KA2, RRAD, RRAGC, RRAGD, RSPH3, RUBCNL, RUNDC3A, RUSC2, RWDD2A, SAA1, SACK1E, SAMD12, SARS1, SAT1, SATB1, SATB2, SCEL, SCN3B, SCN9A, SCNN1D, SDR16C5, SDSL, SEL1L3, SELPLG, SEMA3B, SERPINB1, SERPINB2, SERPINB9, SERPING1, SESN2, SEZ6L2, SGPP2, SGTB, SH3BP2, SH3KBP1, SH3PXD2A, SHC2, SHISA4, SIGIRR, SLAMF7, SLC12A6, SLC16A3, SLC17A5, SLC1A4, SLC22A15, SLC28A3, SLC29A4, SLC2A12, SLC2A3, SLC35D2, SLC35F4, SLC41A2, SLC49A4, SLC4A5, SLC4A8, SLC5A1, SLC66A1, SLC67A1, SLC6A20, SLC6A9, SLC7A11, SLC9A2, SLFN5, SLPI, SMCO2, SMIM14, SMOX, SMPD1, SNX24, SOCS1, SORT1, SOS2, SPATA18, SPIRE1, SPOCD1, SPPL2A, SPRR1B, SPRR2A, SPRR2D, SPRR2F, SQSTM1, ST6GALNAC2, STAT5A, STC2, STEAP4, SULT2B1, SYN1, SYNE1, SYNE3, SYNE4, SYNGR3, SYNPO, SYT14, SYT7, SYTL3, TADA2B, TCP11L2, TEC, TEF, TENT5A, TFRC, THAP8, THNSL2, TIMP2, TINCR, TINF2, TLCD2, TM4SF19, TMC4, TMC6, TMC7, TMEM125, TMEM132B, TMEM255B, TMEM265, TMEM38A, TMEM45B, TMEM61, TMEM80, TMEM8B, TMEM92, TMPRSS11B, TMPRSS4, TMTC1, TNFAIP2, TNFAIP3, TNFRSF10C, TNFRSF14, TNFSF15, TNIP1, TOM1, TOX3, TP53INP1, TP53INP2, TPP1, TPPP, TRAF1, TRANK1, TRIB1, TRIB3, TRIM8, TRNP1, TRPM4, TRPV3, TSC22D3, TSGA10, TSLP, TSPAN1, TSPYL2, TTC39A, TTC9, TTLL1, TULP4, TXNRD1, TYMP, UBE2H, UBL3, ULBP1, ULBP2, ULK1, UNC13D, UNC5B, UPP1, UST, VEGFA, VGF, VGLL3, VLDLR, VPS9D1, VWA5A, WARS1, WASL, WDR45, WFDC2, WFDC5, WIPI1, WNK4, WNT9A, XBP1, YPEL2, YPEL3, YPEL5, ZBTB20, ZBTB43, ZC3H6, ZCWPW1, ZDBF2, ZEB1, ZER1, ZFAND3, ZFHX2, ZFP36, ZFTRAF1, ZFYVE1, ZMYND15, ZNF114, ZNF160, ZNF185, ZNF319, ZNF385C, ZNF419, ZNF425, ZNF461, ZNF501, ZNF524, ZNF528, ZNF578, ZNF600, ZNF610, ZNF750, ZNF773, ZNF83, ZNF841, ZNF844, ZNF862, ZP4, ZSCAN18, ZSWIM4, ZSWIM8, ZXDA, ZXDB

Column: 41467_2022_32098_MOESM13_ESM.xlsx-FigS3l-AFF1_Up; 41467_2022_32098_MOESM7_ESM.xlsx-AFF1_Up-Supplementary_Data4_Genes_differentially_expressed_with_AFF1_or_AFF4_knockdown
Caption: To explore the roles of AFF1 and AFF**4**  Supplementary Data 4
Genes (1246): A2ML1, ABAT, ABCA1, ABCA12, ABCD1, ABHD4, ABI1, ABL2, ABLIM2, ABLIM3, ABTB2, ACHE, ACKR2, ACOX1, ACP7, ACVR1C, ACVR2B, ADAM19, ADAM9, ADAMTS1, ADAMTS14, ADAMTS6, ADAMTS9, ADAMTSL4, ADGRF1, ADGRF4, ADGRG6, ADGRL2, ADIRF, AFAP1, AFF4, AGO4, AGR2, AKAP13, AKIRIN1, AKT3, AKTIP, ALPL, AMIGO1, AMOTL2, AMPD3, ANGPTL4, ANKLE2, ANKRD13A, ANKRD22, ANKRD46, ANKRD65, ANO4, ANXA2, ANXA9, APBB3, APCDD1, APH1B, AQP9, ARAP2, ARHGAP27, ARHGAP30, ARHGAP42, ARHGEF10L, ARHGEF37, ARHGEF40, ARID3A, ARID3B, ARMCX6, ARRB1, ARVCF, ASAP2, ASPHD1, ATF3, ATG14, ATG9B, ATL1, ATL2, ATOSA, ATOSB, ATP10B, ATP11C, ATP12A, ATP13A3, ATP2B4, ATP2C2, ATP6V1G1, ATP9A, ATXN1, ATXN7L3B, AUH, AZGP1, B3GNT3, B3GNT8, B4GALT1, BAMBI, BAZ2B, BBC3, BEAN1, BEST1, BHLHE40, BICDL2, BIRC3, BKGD, BLACAT1, BLZF1, BMAL2, BMF, BMI1, BMP2, BMP8B, BMPER, BNIP3L, BNIPL, BPGM, BRPF3, BRSK1, BRWD1, BSPRY, BTG1, BTG2, BTN2A1, BTN2A2, C11orf91, C12orf56, C15orf62, C18orf32, C19orf81, C1orf116, C1orf52, C1orf74, C2CD4C, C3, C3orf18, C3orf52, C6orf120, C6orf15, C6orf52, C8orf58, CA11, CAB39, CAB39L, CACFD1, CACNG4, CADM4, CALB1, CALCOCO1, CALHM5, CAMK2N1, CASP9, CASZ1, CATSPERB, CCDC112, CCDC126, CCDC146, CCDC149, CCDC186, CCDC50, CCDC80, CCDC9B, CCL20, CCL5, CCN1, CCN2, CCND1, CCNG2, CCNJ, CCNJL, CCNT2, CCPG1, CD24, CD58, CD59, CD68, CD82, CDC14A, CDC42BPG, CDH2, CDK5R1, CDKL5, CDKN1A, CDKN1B, CDKN1C, CDR2L, CDS1, CDSN, CEACAM1, CEACAM19, CEACAM6, CERCAM, CFL2, CFLAR, CGN, CGNL1, CHAC1, CHIC2, CHMP3, CHMP4C, CHP2, CHRNB1, CHST6, CILP2, CITED2, CLCF1, CLCN5, CLDN1, CLDN16, CLDN23, CLDN3, CLDN4, CLDN7, CLDND1, CLIC4, CLIP1, CLIP3, CLIP4, CLK4, CLTRN, CMTM3, CNFN, CNGA1, CNKSR1, CNOT12, CNTN3, COBL, COG5, COL11A1, COL13A1, COL22A1, COL4A5, COL6A1, COL6A2, CORO2B, CORO6, COX6B2, COX7A1, COXFA4L3, CPE, CPEB2, CPEB4, CPED1, CPNE4, CRABP2, CRB3, CRCT1, CREB3L1, CREBRF, CRYBG2, CSF2, CSMD2, CSRNP1, CSRNP2, CST6, CTNNBIP1, CTSV, CUEDC1, CWH43, CXADR, CXCL1, CXCL16, CXCL5, CXCL6, CXCL8, CYB5R1, CYGB, CYLD, CYP3A5, CYRIA, CYTH1, CYTH2, DAPK1, DAPK2, DAPP1, DBN1, DBNDD1, DBP, DCBLD2, DCDC2, DCP2, DCUN1D3, DDAH1, DDIT3, DENND1B, DENND2C, DENND3, DEPP1, DHDH, DHRS12, DLG1, DLG3, DMPK, DNAAF9, DNAJB1, DNAJB2, DNAJB5, DNAJB9, DNAJC6, DNMT3A, DOP1B, DPP4, DSC2, DSCAM, DSG3, DTNA, DUSP1, DUSP10, DUSP16, DYNLT3, ECM1, EDA2R, EDN1, EEA1, EEIG1, EFNA1, EFR3B, EGR3, EHF, ELF3, ELFN2, ELOVL4, EMP1, ENDOU, ENO2, EPB41, EPB41L4B, EPHB3, EPHX3, EPOR, EPS8, EPS8L1, ERBB3, ERV3-1, EVA1B, EXOC6, EXPH5, EZR, FA2H, FAM107B, FAM131A, FAM228B, FAM234B, FAM3C, FAM89B, FAXDC2, FBP1, FBXL16, FBXL20, FBXO10, FBXO3, FBXO32, FBXW10B, FCGRT, FCHO2, FCHSD1, FEM1C, FERMT1, FERMT2, FGD3, FGD4, FGD6, FGF11, FGF5, FICD, FILIP1L, FKBP1B, FLNC, FMNL3, FN1, FNDC3B, FNDC4, FNIP1, FOLR3, FOXO3, FOXQ1, FREM1, FRK, FSTL1, FTH1, FTL, FUCA1, FUT3, FXYD5, FYCO1, FZD7, GAB1, GAB2, GABARAP, GABARAPL1, GABARAPL2, GAD1, GADD45B, GALNT5, GATA3, GBP2, GCC2, GCNT2, GCNT4, GDPD1, GFPT1, GIPC1, GIPR, GJA5, GJB4, GLCCI1, GLI2, GLIPR2, GLIS2, GLRX, GOLGA7B, GOLT1A, GPAT3, GPR39, GPRC5A, GPRC5B, GPRC5C, GPSM1, GRAMD1C, GRAMD2B, GRHL1, GRHL3, GSDMA, GSE1, GULP1, H1-2, H2AC6, H2BC11, H2BC12, H2BC21, H2BC4, H2BC5, H2BC8, H3C4, H3C6, H4C8, HABP4, HAP1, HBEGF, HBP1, HCAR2, HCAR3, HCN3, HDAC5, HDAC9, HECTD4, HEG1, HEPHL1, HERC3, HFE, HGSNAT, HIC2, HID1, HIGD1A, HIVEP2, HLA-A, HLA-B, HLA-C, HMGCS1, HMOX1, HOXC13, HOXD9, HPGD, HSBP1L1, HSD11B1, HSD3B7, HSPB8, HSPG2, HYAL1, ICAM1, ID4, IDS, IFFO1, IFI27, IFI27L1, IGF2BP3, IGFBP3, IL17RE, IL1B, IL1R1, IL1R2, IL1RAPL1, IL1RN, IL23A, IL32, IL33R, IL36G, IL36RN, IL6R, ILDR1, INAVA, ING4, INHBA, INPPL1, INSIG1, INSIG2, IRAG1, IRAK2, IRF1, IRF6, IRGQ, IRX3, ISG20, ITGA2, ITGA5, ITGB1BP1, ITGB2, ITGB8, ITPKC, ITSN2, IVL, JUP, KALRN, KANK2, KCNC3, KCNG1, KCNN4, KCNS1, KCTD11, KCTD21, KDM3A, KDM4B, KDM6B, KDM7A, KIAA0232, KIAA0319L, KIF3C, KLF12, KLF6, KLF9, KLHL24, KLHL28, KLK10, KLK11, KLK12, KLK13, KLK5, KLK6, KLK7, KLK8, KLK9, KMT5C, KPNA7, KPRP, KRABD5, KRT15, KRT19, KRT23, KRT31, KRT34, KRT6C, KRT7, KRT78, KRT79, KRT8, KRT80, KRT81, KRT9, KRTAP2-3, KYNU, L3MBTL4, LAMA2, LAMA3, LAMB3, LAMC2, LARP6, LATS2, LAYN, LBH, LCE1A, LCE1B, LCE1C, LCE1E, LCE1F, LCE3A, LCE3D, LCE3E, LCE6A, LCN2, LDAF1, LEMD1, LEPR, LEPROT, LGALS3, LGI2, LIF, LIG4, LIMD2, LIN7B, LIPH, LLGL2, LMBR1L, LMBRD1, LMCD1, LMO7, LMX1B, LNX1, LOX, LRAT, LRATD1, LRATD2, LRP11, LRRC24, LRRC4, LRRC8E, LSR, LURAP1L, LYPD3, LYST, LZTS3, MAB21L3, MAB21L4, MACC1, MACF1, MAFF, MAMDC2, MAML3, MANEAL, MANSC1, MAOA, MAOB, MAP1LC3A, MAP1LC3B, MAP2, MAP3K10, MAP3K8, MAP3K9, MAP4K4, MAPK11, MAPK8IP3, MAPRE2, MARCHF2, MARCKSL1, MARCO, MAST1, MAST4, MATCAP2, MBTD1, MCFD2, MEOX1, METRNL, MEX3A, MEX3B, MFAP3L, MFSD11, MGARP, MGAT4A, MGLL, MIDN, MIEF2, MINDY1, MINDY2, MISP, MITF, MKRN2OS, MLPH, MMP1, MMP10, MMP11, MMP15, MMP9, MOAP1, MORN3, MOSPD1, MOSPD2, MPZL3, MR1, MT1F, MTUS1, MUC16, MUC20, MUC3A, MXD1, MXRA8, MYCL, MYCN, MYEOV, MYH14, MYL6, MYO1D, MYO1E, MYO5B, MYO5C, MYO6, MYOM3, MYRFL, NAALADL2, NABP1, NAGK, NALF2, NAPB, NATD1, NCALD, NCCRP1, NCEH1, NCF2, NDRG2, NDRG4, NECAP2, NECTIN4, NEDD4, NEGR1, NEK7, NES, NFATC2, NFE2L3, NFKB2, NFKBIA, NFKBIE, NFKBIL1, NFKBIZ, NIPA1, NIPAL3, NLRP10, NNAT, NOCT, NOD2, NOG, NOL4L, NPDC1, NPEPPS, NPM2, NR4A1, NR6A1, NRBF2, NSF, NT5E, NTN1, NTN4, NTNG1, NUAK2, NWD2, OCLN, OLFM2, OLFML3, OPHN1, OPN3, OPTN, ORMDL3, OSBP2, OSBPL2, OSMR, OSR2, OTUB2, OTUD3, OVCA2, OVOL1, OXTR, P4HA2, P4HTM, PALS1, PAM, PAOX, PAPPA2, PARD3B, PARD6B, PATJ, PBXIP1, PCDH1, PCDH9, PCDHGA10, PCDHGB4, PCDHGB5, PCMTD1, PDCD1LG2, PDGFB, PDP1, PEA15, PEDS1, PGCKA1, PGLYRP4, PGPEP1, PGRMC2, PHETA1, PHETA2, PHLDB2, PHLPP2, PICALM, PIK3IP1, PIM1, PINK1, PIP4K2C, PKD1L2, PKIB, PLA2G2F, PLA2G4C, PLAAT3, PLAU, PLAUR, PLCB4, PLCD1, PLCXD2, PLD1, PLD5, PLEKHA6, PLEKHA7, PLEKHA8, PLEKHG6, PLEKHN1, PLEKHO1, PLK2, PLPP2, PLPP4, PLXNA3, PMAIP1, PMEL, PNRC1, PODXL, PODXL2, POLD4, POU2F3, PPARA, PPIF, PPL, PPM1L, PPP1R3B, PPP1R3G, PPP2R5B, PRDM1, PRDX5, PRLR, PRMT2IP, PROM2, PROS1, PRR15, PRR15L, PRR36, PRR9, PRRG1, PRSS22, PRSS27, PRSS8, PSEN1, PSEN2, PSG2, PSG4, PSG5, PTAFR, PTCHD4, PTPN21, PTPRB, PTPRH, PTPRJ, PTPRM, PTPRR, PTTG1IP, PXDN, PXYLP1, QPCT, R3HCC1L, RAB11FIP1, RAB11FIP4, RAB15, RAB24, RAB3B, RAB3IP, RAB42, RAB5B, RAB8B, RAD23B, RAD54L2, RAET1G, RALA, RALGAPA2, RALGPS1, RALGPS2, RANBP6, RAPGEF2, RAPGEF5, RASA1, RASA2, RASAL2, RASD1, RASEF, RASGEF1B, RASSF10, RASSF4, RASSF5, RBBP8NL, RBM24, RBP1, RBP7, RC3H1, RECK, RGS17, RGS2, RGS20, RHBDL2, RHOB, RHOF, RHPN2, RICTOR, RILP, RIMS2, RIMS3, RIPK1, RIT1, RNASE4, RNASE7, RND1, RND3, RNF122, RNF169, RNF182, RNF19A, RNF208, RNF222, RNF223, RNF24, RNF38, RNF43, RORA, RPS27L, RRAD, RRAS, RRM2B, RTKN2, RUFY3, RWDD2A, S100A12, S100A13, S100A4, S100A6, S100A7, S100A9, SACK1E, SALL4, SAMD10, SAMD12, SAMD4A, SBK1, SCAMP5, SCD5, SCEL, SCNN1A, SCNN1D, SEC14L1, SEC22B, SECISBP2, SECISBP2L, SEL1L3, SELENOT, SELPLG, SEMA3A, SEMA3B, SEMA4C, SEMA6A, SEMA7A, SEPTIN3, SERINC1, SERPINB1, SERPINB10, SERPINB12, SERPINB2, SERPINB6, SERPINB7, SERPINB9, SERPING1, SESN2, SESTD1, SEZ6L2, SFXN3, SGPL1, SH3BGRL2, SH3KBP1, SH3RF1, SHANK2, SHC2, SHC4, SHISA4, SKIL, SLAMF7, SLC10A6, SLC12A7, SLC15A2, SLC17A5, SLC20A2, SLC22A17, SLC25A23, SLC25A42, SLC27A2, SLC28A3, SLC2A12, SLC30A2, SLC30A4, SLC35D2, SLC35F3, SLC35F4, SLC38A9, SLC40A1, SLC41A2, SLC44A2, SLC44A3, SLC5A1, SLC67A2, SLC6A11, SLC6A20, SLC9A2, SLC9A7, SLFN5, SLIT2, SLPI, SMAD7, SMIM14, SMIM22, SMIM34, SMIM5, SMPD3, SMURF1, SMURF2, SNCG, SNX16, SNX24, SNX4, SNX9, SOCS6, SOD3, SORBS2, SORT1, SOS2, SOWAHB, SOX4, SOX9, SP6, SPATA2L, SPINK6, SPINT1, SPIRE2, SPNS2, SPRED3, SPRR1A, SPRR1B, SPRR2A, SPRR2D, SPRR2G, SPRR3, SPSB1, SPSB3, SPTBN5, SQSTM1, SRPX2, ST6GALNAC2, ST6GALNAC5, ST8SIA2, STARD8, STAT5A, STBD1, STEAP4, STK3, STMN3, STOX2, STX12, STX19, STYK1, SUCO, SULT2B1, SVIL, SYNGR1, SYNGR3, SYNPO2L, SYNRG, SYT14, SYTL2, SYTL4, TAB3, TACSTD2, TARS3, TAX1BP1, TBX19, TCHHL1, TCN1, TCP11L1, TCP11L2, TDG, TDRD9, TEC, TENT5A, TGFA, TGFB2, TGFBR3L, TGM2, THAP2, THEMIS2, THRB, TIAM1, TIAM2, TICAM1, TIMP2, TINCR, TJP1, TJP2, TJP3, TLE2, TLL2, TM4SF1, TM4SF19, TM7SF2, TMBIM1, TMC7, TMCC1, TMCC2, TMCC3, TMEM117, TMEM125, TMEM132A, TMEM132B, TMEM170B, TMEM198, TMEM217, TMEM234, TMEM255B, TMEM265, TMEM40, TMEM45B, TMEM47, TMEM51, TMEM61, TMEM86A, TMOD3, TMPRSS11E, TMPRSS11F, TMPRSS13, TMPRSS4, TMSB4X, TMTC1, TNFAIP2, TNFAIP3, TNFAIP8, TNFRSF10C, TNFRSF10D, TNFRSF11B, TNFSF15, TNIP1, TNNC2, TNRC6A, TNS3, TOX3, TP53BP2, TP53INP1, TP53INP2, TPM1, TPPP, TPRN, TRAF1, TRAF4, TRAK2, TRAPPC14, TRIM16, TRIM17, TRIM2, TRIM23, TRIM63, TRPV3, TSPAN1, TSPAN15, TSPAN2, TTC14, TTC9, TTYH1, TUBA1A, TUBB2A, TUFT1, TXNRD1, UBE2J1, UBL3, UBN2, UBTD2, UGCG, ULBP3, ULK1, UNC5A, UNKL, UPK1B, UPK2, USP2, USP43, USP53, USP54, USP6NL, VANGL2, VASN, VGLL1, VGLL3, VGLL4, VLDLR, VNN1, VRK3, VSIG10, VSIR, VWA1, VWA5A, WASL, WDR45, WDR48, WEE1, WFDC12, WFDC5, WIPI1, WNT10A, WNT5B, WNT7B, WSB1, WWC1, YOD1, YPEL2, YPEL3, YPEL4, YPEL5, ZBTB20, ZBTB34, ZBTB46, ZBTB5, ZCCHC24, ZDHHC13, ZDHHC17, ZDHHC18, ZDHHC21, ZEB1, ZFAND5, ZFHX2, ZFP3, ZFP36, ZFYVE1, ZMYM2, ZMYND15, ZNF138, ZNF185, ZNF251, ZNF254, ZNF267, ZNF286A, ZNF365, ZNF385D, ZNF426, ZNF431, ZNF433, ZNF439, ZNF460, ZNF467, ZNF493, ZNF516, ZNF627, ZNF69, ZNF763, ZNF821, ZNF823, ZNF844, ZNF91, ZSCAN16, ZSCAN2, ZSCAN31, ZSWIM4, ZSWIM6

Column: 41467_2022_32098_MOESM13_ESM.xlsx-FigS3l-Overlap; 41467_2022_32098_MOESM13_ESM.xlsx-FigS3m-Up_in_Both_KL_and_AFF1
Genes (396): A2ML1, ABCA12, ABCD1, ABHD4, ABL2, ABLIM2, ABLIM3, ABTB2, ACP7, ADAMTS14, ADAMTSL4, AGO4, AKTIP, AMPD3, APH1B, ARHGAP27, ARHGEF37, ATF3, ATOSA, ATOSB, ATP12A, ATP2B4, ATP2C2, ATP9A, ATXN1, B3GNT3, BAMBI, BBC3, BHLHE40, BICDL2, BIRC3, BKGD, BLACAT1, BMF, BMP2, BNIP3L, BTG1, BTG2, C15orf62, C1orf116, C1orf74, C3, CACFD1, CALCOCO1, CASP9, CASZ1, CCDC149, CCDC80, CCL20, CCL5, CCNG2, CCPG1, CD68, CDKL5, CDKN1A, CDKN1C, CEACAM1, CEACAM19, CERCAM, CFLAR, CGN, CHAC1, CHMP4C, CLCF1, CLDN1, CLDN4, CLDN7, CLIC4, CLIP4, COBL, COL22A1, CORO2B, COX6B2, CPEB2, CPEB4, CRB3, CRCT1, CREBRF, CRYBG2, CSF2, CWH43, CXCL16, CXCL5, CXCL8, CYLD, DAPK1, DBNDD1, DBP, DCUN1D3, DDIT3, DENND2C, DHDH, DMPK, DNAJB2, DNAJB9, DOP1B, DSC2, DSCAM, DSG3, DUSP10, DYNLT3, EDA2R, EEIG1, EHF, ELF3, ENO2, EPHB3, EPS8L1, ERBB3, FA2H, FAM131A, FBXL16, FBXL20, FBXO10, FBXO32, FBXW10B, FERMT1, FICD, FLNC, FNDC4, FNIP1, FOLR3, FOXQ1, FTH1, FTL, FUT3, GAB2, GABARAPL1, GCNT2, GFPT1, GIPR, GJB4, GLIPR2, GLRX, GOLT1A, GPAT3, GPRC5A, GPRC5C, GPSM1, GRHL1, GRHL3, GSE1, GULP1, H1-2, H2AC6, H2BC12, H2BC21, H2BC5, H2BC8, H4C8, HAP1, HBEGF, HBP1, HCAR3, HDAC5, HDAC9, HEPHL1, HGSNAT, HID1, HMOX1, ICAM1, IGFBP3, IL1B, IL1R2, IL1RN, IL32, IL33R, IL36G, IL36RN, INAVA, INHBA, IRAK2, IRF6, ISG20, ITGA5, ITGB2, ITPKC, JUP, KCNG1, KCTD11, KDM6B, KDM7A, KLF12, KLF9, KLHL24, KLHL28, KLK10, KLK11, KLK7, KPNA7, KRT15, KRT19, KRT34, KRT80, KYNU, L3MBTL4, LAMA3, LAMB3, LAMC2, LARP6, LBH, LCN2, LDAF1, LGI2, LLGL2, LMO7, LRAT, LRP11, LURAP1L, LYST, LZTS3, MAB21L4, MAFF, MAOA, MAP1LC3A, MAP1LC3B, MAP2, MARCO, MAST4, METRNL, MGAT4A, MINDY2, MMP1, MMP10, MMP9, MOAP1, MPZL3, MR1, MT1F, MUC20, MXD1, MYCL, MYO5B, MYO5C, NATD1, NCF2, NDRG4, NECTIN4, NFATC2, NFKB2, NFKBIZ, NIPA1, NLRP10, NOD2, NOL4L, NPDC1, NR4A1, NRBF2, NTN4, OCLN, OPTN, OSBP2, OSMR, OVOL1, P4HA2, P4HTM, PAOX, PAPPA2, PARD3B, PBXIP1, PCDH1, PCMTD1, PGPEP1, PIK3IP1, PKIB, PLA2G4C, PLAAT3, PLAUR, PLCD1, PLCXD2, PLEKHA7, PLEKHN1, PLXNA3, PNRC1, PODXL, POLD4, PPARA, PPL, PPP1R3B, PPP2R5B, PRDM1, PRR15, PRSS22, PRSS8, PTPRH, PTPRM, PTPRR, QPCT, RAB11FIP4, RAET1G, RALGPS1, RASGEF1B, RASSF5, RHBDL2, RHOF, RHPN2, RIT1, RNASE7, RND1, RND3, RNF208, RNF223, RRAD, RWDD2A, SACK1E, SAMD12, SCEL, SCNN1D, SEL1L3, SELPLG, SEMA3B, SERPINB1, SERPINB2, SERPINB9, SERPING1, SESN2, SEZ6L2, SH3KBP1, SHC2, SHISA4, SLAMF7, SLC17A5, SLC28A3, SLC2A12, SLC35D2, SLC35F4, SLC41A2, SLC5A1, SLC6A20, SLC9A2, SLFN5, SLPI, SMIM14, SNX24, SORT1, SOS2, SPRR1B, SPRR2A, SPRR2D, SQSTM1, ST6GALNAC2, STAT5A, STEAP4, SULT2B1, SYNGR3, SYT14, TCP11L2, TEC, TENT5A, TIMP2, TINCR, TM4SF19, TMC7, TMEM125, TMEM132B, TMEM255B, TMEM265, TMEM45B, TMEM61, TMPRSS4, TMTC1, TNFAIP2, TNFAIP3, TNFRSF10C, TNFSF15, TNIP1, TOX3, TP53INP1, TP53INP2, TPPP, TRAF1, TRPV3, TSPAN1, TTC9, TXNRD1, UBL3, ULK1, VGLL3, VLDLR, VWA5A, WASL, WDR45, WFDC5, WIPI1, YPEL2, YPEL3, YPEL5, ZBTB20, ZEB1, ZFHX2, ZFP36, ZFYVE1, ZMYND15, ZNF185, ZNF844, ZSWIM4
